Paper: PMC12903566
Source: Rummagene, which extracts columns of genes from supplementary tables. Genes are given as human symbols even where the study used another organism, and not in the table's order.

Column: 13046_2026_Article_3639.nxml-Table_1-Key_genes_on_ecDNA
Genes (8): AR, BRAF, CCND1, DHFR, FGFR2, MET, MYC, RAB3B
